Paper: PMC8050388 (part 3 of 4)
Gene lists read by software from the paper's tables and supplementary files (Rummagene). Names were converted to human gene symbols, whatever the organism studied; row order is not kept.

Column: mmc3.xlsx-DE_phospho_1_uM_FBS-Unnamed_4
Genes (2462): AAK1, AASDHPPT, AATF, ABCA2, ABCC1, ABCD3, ABCF1, ABCF2, ABCF3, ABI2, ABL1, ABL2, ACACA, ACAP2, ACBD5, ACIN1, ACLY, ACOX1, ACTR2, ADAM17, ADAM19, ADAM9, ADAT1, ADCY9, ADD1, ADD3, ADGRA2, ADGRE5, ADGRG6, ADGRL2, ADISSP, ADNP, ADPRS, ADRA1B, ADRM1, AFAP1, AFDN, AFF1, AFF4, AFTPH, AGFG1, AGFG2, AGTRAP, AHCTF1, AHDC1, AHNAK, AHNAK2, AIDA, AIMP1, AJUBA, AKAP1, AKAP10, AKAP11, AKAP12, AKAP13, AKAP17A, AKAP5, AKAP6, AKAP8, AKAP8L, AKAP9, AKT1S1, AKT2, AKT3, ALKBH5, ALMS1, ALS2, AMOT, AMOTL1, AMOTL2, AMPD2, AMPD3, ANAPC1, ANAPC4, ANAPC7, ANK3, ANKHD1, ANKIB1, ANKRD11, ANKRD12, ANKRD17, ANKRD24, ANKRD27, ANKRD40, ANKRD50, ANKRD54, ANKS1A, ANLN, ANTXR1, ANTXR2, ANXA1, ANXA2, AP1AR, AP2M1, AP3B1, AP3D1, APBB1, APBB2, APPBP2, APRT, AQR, ARAF, ARAP1, ARAP3, ARFGAP1, ARFGAP2, ARFGAP3, ARFGEF1, ARFGEF2, ARFIP1, ARHGAP1, ARHGAP10, ARHGAP11A, ARHGAP12, ARHGAP18, ARHGAP21, ARHGAP23, ARHGAP24, ARHGAP29, ARHGAP5, ARHGDIA, ARHGEF1, ARHGEF10, ARHGEF11, ARHGEF12, ARHGEF17, ARHGEF18, ARHGEF2, ARHGEF25, ARHGEF26, ARHGEF28, ARHGEF40, ARHGEF5, ARID1A, ARIH2, ARK2N, ARL6IP4, ARMC10, ARPC1B, ARPP19, ASAP1, ASB3, ASCC2, ASCC3, ASF1B, ASH1L, ASPM, ASPSCR1, ASXL2, ATAD2, ATAT1, ATF2, ATF7, ATF7IP, ATG2B, ATL1, ATL2, ATM, ATN1, ATOSB, ATP11C, ATP1A1, ATP2B1, ATP2B2, ATP2B4, ATP6V0A2, ATP8A2, ATP8B2, ATR, ATRIP, ATRX, ATXN10, ATXN1L, ATXN2, ATXN2L, ATXN7L2, ATXN7L3, AUP1, AVL9, AXIN1, AXL, BACC1, BACE1, BACH1, BAD, BAG1, BAG3, BAG4, BAG6, BAIAP2, BAP1, BARD1, BAZ1A, BAZ1B, BAZ2A, BAZ2B, BCAR1, BCAR3, BCAS3, BCL2L13, BCL3, BCL6, BCL7A, BCL9L, BCLAF1, BCLAF3, BCR, BET1, BICD1, BICD2, BIN1, BIRC2, BIRC6, BLM, BLOC1S4, BLTP1, BLTP3B, BNC2, BNIP3, BOD1L1, BORA, BORCS6, BPHL, BPTF, BRAF, BRCA1, BRCA2, BRD1, BRD3, BRD4, BRD8, BRI3, BRI3BP, BRMS1, BRPF3, BRWD1, BRWD3, BSG, BTAF1, BTG3, BUB1B, BUD13, C11orf96, C11orf98, C19orf53, C1orf216, C2CD2, C2CD2L, C2CD5, C2orf69, C5orf15, C5orf24, C7orf25, C8orf33, C9orf78, CAAP1, CABIN1, CABLES1, CAD, CALD1, CALU, CAMK1, CAMK1G, CAMK2D, CAMK2G, CAMKK2, CAMSAP1, CAMSAP2, CANT1, CAP1, CARHSP1, CASK, CASP3, CASP4, CASP7, CASP8, CASP8AP2, CAST, CAV1, CAVIN1, CAVIN2, CAVIN3, CBARP, CBFB, CBL, CBX1, CBX3, CBX4, CBX5, CBX6, CBX8, CC2D1A, CCAR2, CCDC102A, CCDC124, CCDC149, CCDC43, CCDC6, CCDC82, CCDC85A, CCDC86, CCDC88A, CCDC9, CCDC91, CCDC97, CCDC9B, CCNB2, CCNL1, CCNT1, CCP110, CCSAP, CCSER2, CCT3, CD274, CD2AP, CD2BP2, CD44, CD46, CD81, CDAN1, CDC123, CDC16, CDC20, CDC23, CDC25B, CDC25C, CDC27, CDC42BPB, CDC42EP1, CDC42EP3, CDC42EP4, CDC50A, CDC5L, CDCA2, CDCA3, CDCA5, CDCA7L, CDCA8, CDIN1, CDK1, CDK11B, CDK12, CDK13, CDK14, CDK16, CDK17, CDK5RAP2, CDKAL1, CDKL5, CDKN2AIP, CDR2L, CDV3, CEBPB, CEBPZ, CENPC, CENPF, CENPT, CENPU, CEP120, CEP128, CEP131, CEP152, CEP164, CEP170, CEP250, CEP350, CEP41, CEP43, CEP55, CEP68, CEP72, CEP76, CEP78, CEP85, CEP89, CEP97, CERT1, CETN2, CFAP97, CFDP1, CFL1, CHAF1A, CHAF1B, CHAMP1, CHD1, CHD1L, CHD2, CHD4, CHD8, CHD9, CHEK1, CHEK2, CHN1, CHORDC1, CIC, CIRBP, CIRSR, CIT, CIZ1, CKAP2, CKAP2L, CKAP4, CKAP5, CKS1B, CLASP1, CLASP2, CLCC1, CLCN2, CLDN11, CLDN12, CLIC1, CLIC2, CLINT1, CLIP1, CLIP2, CLK4, CLNS1A, CLPTM1L, CLPX, CLSPN, CMTM6, CNBP, CNOT1, CNOT12, CNOT4, CNP, CNTRL, COASY, COBLL1, COG1, COIL, COL1A1, COPA, COPB2, COPE, COPRS, COPS3, COQ8A, CORO7, COX4I1, COX5A, COXFA4, CRCP, CREBBP, CRIM1, CRIP2, CRIPT, CRTC2, CRTC3, CRYBG1, CRYBG3, CSDE1, CSNK1E, CSNK2B, CSRP1, CSTF2, CSTF2T, CTBP1, CTDSPL2, CTIF, CTNNA1, CTNNAL1, CTNND1, CTPS1, CTR9, CTTN, CTTNBP2NL, CUEDC2, CUL4A, CUL4B, CUL7, CUX1, CWC15, CXXC1, CXorf38, CYBRD1, CYLD, CYREN, DAAM1, DAB2, DAG1, DAGLB, DARS1, DAXX, DBF4, DBN1, DBNL, DBP, DCAF1, DCAF10, DCAF15, DCAF5, DCBLD2, DCLRE1C, DCP1A, DCP1B, DCP2, DCPH1, DCTN1, DCTN6, DCTPP1, DCUN1D3, DCUN1D4, DDA1, DDB1, DDB2, DDHD1, DDR2, DDX1, DDX20, DDX21, DDX31, DDX3X, DDX41, DDX42, DDX46, DDX5, DDX50, DEF8, DEK, DENND1A, DENND2B, DENND4A, DENND4C, DEPDC7, DFFA, DGCR8, DHCR7, DHPS, DHX29, DHX34, DHX57, DHX8, DHX9, DIAPH1, DIAPH3, DICER1, DIDO1, DIS3L2, DKC1, DLC1, DLG1, DLG4, DLG5, DLGAP4, DLGAP5, DMAP1, DMTN, DMXL2, DNAAF2, DNAJB5, DNAJC1, DNAJC8, DNAJC9, DNM1L, DNM2, DNMBP, DNMT1, DNTTIP2, DOCK10, DOCK11, DOCK5, DOCK6, DOCK7, DOP1B, DOT1L, DPY19L3, DPYD, DSN1, DST, DTL, DTX3L, DUS3L, DUSP11, DUT, DVL1, DVL2, DVL3, DYNC1H1, DYNC1I2, DYNC1LI1, DYNC1LI2, DYNC2I1, DYRK2, DZIP3, E2F4, E2F7, EAF1, EBNA1BP2, ECE1, ECT2, EDC3, EDC4, EDF1, EEF1B2, EEF1D, EEF1G, EEF2, EEIG2, EFCAB7, EFHD2, EFR3B, EFTUD2, EGFR, EHBP1, EHBP1L1, EHD2, EI24, EIF2A, EIF2AK3, EIF2B4, EIF2B5, EIF3E, EIF3G, EIF4B, EIF4E2, EIF4EBP1, EIF4ENIF1, EIF4G1, EIF4G3, EIF4H, EIF5B, EIF6, EIPR1, ELF2, ELF4, ELOA, EMC4, EMD, EML2, EML3, EML4, EMSY, ENAH, ENGASE, ENSA, EP300, EP400, EPB41, EPB41L1, EPB41L2, EPB41L5, EPHA2, EPHB2, EPS15, EPS15L1, EPS8, EPS8L2, ERBIN, ERCC6, ERCC6L, ERCC6L2, ERF, ERI1, ERRFI1, ESCO1, ESF1, ESPL1, ESYT2, ETAA1, ETS2, ETV1, ETV3, EVI2B, EVL, EXO1, EXOC4, EXOSC10, EXOSC9, EYA3, EZR, F2R, F3, FAF1, FAF2, FAM114A1, FAM117B, FAM120A, FAM131B, FAM13B, FAM161A, FAM171A1, FAM171B, FAM219B, FAM234A, FAM53B, FAM76B, FAM8A1, FANCD2, FARP1, FARP2, FBF1, FBL, FBLIM1, FBRS, FBXO28, FBXO31, FBXO42, FBXO44, FBXO46, FCHO2, FEN1, FERMT2, FEZ2, FGD1, FHIP1B, FHIP2B, FHOD1, FHOD3, FILIP1L, FKBP14, FKBP15, FKBP5, FKBP8, FLNA, FLNB, FLNC, FMN1, FMN2, FMNL1, FMNL3, FNBP1L, FNBP4, FNDC3A, FOSL1, FOSL2, FOXJ2, FOXK1, FOXK2, FOXM1, FOXO4, FOXP1, FRA10AC1, FRMD4A, FRMD5, FRMD6, FRMD8, FRS2, FRYL, FSAF1, FSD1, FTH1, FTO, FTSJ1, FTSJ3, FUBP3, FUS, FUT8, FXR2, FYN, FYTTD1, FZD6, FZR1, G3BP1, GAB1, GAB2, GANAB, GANC, GAPDH, GAPVD1, GARRE1, GART, GAS2L1, GAS2L3, GATA1, GATAD2A, GATAD2B, GBF1, GCC2, GCFC2, GCN1, GEMIN5, GEMIN6, GFPT1, GGA3, GIGYF2, GINS3, GIPC1, GIT1, GIT2, GJA1, GLI2, GMEB1, GMPR2, GMPS, GNL1, GOLGA1, GOLGA5, GOLGB1, GOLIM4, GOLM1, GOLM2, GOLPH3, GOLPH3L, GON4L, GOPC, GORAB, GORASP2, GPATCH11, GPATCH2L, GPATCH8, GPBP1L1, GPR157, GPRASP2, GPRC5B, GPRIN1, GPS1, GPSM1, GPSM2, GRAMD1A, GRAMD1B, GRAMD2B, GRK2, GRSF1, GSK3B, GTF2B, GTF2E2, GTF2F1, GTF2F2, GTF2H1, GTF2I, GTF3C1, GTF3C2, GTPBP1, GTSE1, H1-2, H1-3, H1-4, H1-5, H2AX, H3-3A, HABP4, HARS1, HASPIN, HAUS5, HAUS6, HAUS8, HBP1, HBS1L, HCFC1, HDAC1, HDAC4, HDAC7, HDGF, HDGFL2, HDGFL3, HDLBP, HEATR1, HEATR4, HECTD1, HECW2, HELZ2, HEPH, HES1, HGS, HIPK2, HIRIP3, HIVEP2, HJURP, HLA-A, HLA-C, HMCES, HMGA1, HMGA2, HMGB1, HMGB2, HMGN1, HMGN3, HMGN4, HMGN5, HMGXB4, HMMR, HNRNPA0, HNRNPA1, HNRNPA2B1, HNRNPA3, HNRNPAB, HNRNPC, HNRNPD, HNRNPF, HNRNPH3, HNRNPK, HNRNPLL, HNRNPM, HNRNPUL1, HOMER3, HOXD9, HP1BP3, HPRT1, HPS5, HS1BP3, HSP90AA1, HSP90AB1, HSP90B1, HSPA12A, HSPA4, HSPA4L, HSPA8, HSPB1, HSPBP1, HTATSF1, HTT, HUWE1, HYCC2, IBTK, ICAM1, ICE1, IER2, IER3, IFI16, IFIH1, IFIT3, IFIT5, IFITM3, IGF2R, IGFBP3, IGHMBP2, IL1RAP, ILF3, IMMT, IMPA1, IMPDH2, INCENP, INF2, ING3, INO80, INO80C, INPP5F, INPP5J, INPPL1, INSYN2B, INTS1, INTS12, INTS3, INTS6, IQGAP1, IQGAP3, IQSEC1, IQSEC2, IRAK4, IRF2BP1, IRF2BP2, IRF2BPL, IRGQ, IRS1, IRS2, ITGA3, ITGA4, ITGA6, ITGAV, ITGB1, ITGB5, ITPR2, ITPR3, ITPRID2, ITSN1, ITSN2, IVNS1ABP, IWS1, JAM3, JCAD, JDP2, JMJD1C, JMJD6, JMY, JPT1, JPT2, JUN, JUP, KANK2, KANSL3, KAT14, KAT6A, KAT7, KCNK12, KCNMA1, KCNQ5, KCTD1, KCTD10, KCTD12, KCTD3, KCTD4, KDM1A, KDM1B, KDM2A, KDM3A, KDM3B, KDM5C, KHDRBS1, KHNYN, KHSRP, KIAA0319L, KIAA1143, KIAA1217, KIAA1328, KIAA1549L, KIAA1671, KIDINS220, KIF11, KIF13A, KIF13B, KIF14, KIF1B, KIF1C, KIF20A, KIF20B, KIF22, KIF23, KIF24, KIF2C, KIF3A, KIF4A, KIF5B, KIF7, KIFC1, KIN, KLC1, KLC2, KLC3, KLC4, KMT2A, KMT2B, KMT2C, KMT2D, KNL1, KPNA2, KPNA3, KRI1, KRT33B, KRTAP24-1, KRTCAP2, KSR1, KTI12, KTN1, L3MBTL3, LAMTOR1, LARP1, LARP1B, LARP4, LARP4B, LARP6, LASP1, LAT2, LATS1, LATS2, LAYN, LBR, LDLRAP1, LEMD2, LENG8, LEO1, LEPR, LHX9, LIG1, LIG3, LIMA1, LIMD1, LIN54, LIPE, LMNA, LMO7, LNPK, LOX, LPIN1, LPIN2, LRBA, LRCH1, LRCH2, LRCH4, LRIF1, LRP1, LRRC41, LRRC42, LRRC47, LRRC59, LRRC8A, LRRFIP1, LRWD1, LSM1, LSM14B, LTAP1, LTN1, LTV1, LUC7L3, LUZP1, MACF1, MACIR, MACROH2A2, MADD, MAF1, MAGEA10, MAGEC1, MAGED2, MAML1, MAML2, MAMLD1, MANBAL, MAP1A, MAP1B, MAP1S, MAP2, MAP2K1, MAP2K2, MAP3K11, MAP3K3, MAP3K4, MAP3K7, MAP4, MAP4K4, MAP7D1, MAP7D3, MAPK1, MAPK14, MAPK3, MAPK6, MAPKAPK5, MAPKBP1, MAPRE1, MARCHF7, MARCKS, MARCKSL1, MARF1, MARK2, MARK3, MAST1, MAST2, MASTL, MATR3, MAVS, MAX, MAZ, MBD1, MBD3, MBOAT2, MBP, MCM2, MCM3, MCM3AP, MCM4, MCM6, MCMBP, MCOLN1, MDC1, MDP1, ME2, MED1, MED13, MED13L, MED23, MED24, MEF2A, MEF2D, MEPCE, MET, METAP2, METTL3, MEX3C, MFAP1, MFF, MGA, MIA3, MICAL2, MICAL3, MICALL1, MICALL2, MIDEAS, MIER1, MIIP, MINDY3, MINK1, MIOS, MIS18BP1, MKI67, MKNK1, MLH1, MLLT1, MLLT3, MLPH, MLXIP, MMGT1, MORC3, MORF4L2, MPDZ, MPHOSPH8, MPHOSPH9, MPLKIP, MPRIP, MPZL1, MREG, MRGBP, MRPS17, MSANTD2, MSH6, MSL1, MSL3, MTA1, MTA2, MTARC2, MTCL1, MTCL2, MTDH, MTFR1, MTFR1L, MTM1, MTMR12, MTMR6, MTMR9, MTNAP1, MTOR, MVB12A, MVD, MVP, MYBBP1A, MYBL1, MYCBP2, MYH10, MYLK, MYNN, MYO18A, MYO19, MYO1C, MYO1E, MYO9A, MYO9B, MYPN, MYPOP, MYSM1, MZT2B, N4BP1, N4BP2L2, NAA80, NAB1, NAB2, NACAD, NADK, NAP1L1, NASP, NAT10, NAV1, NAV2, NAV3, NBEA, NBN, NCAPD2, NCAPD3, NCAPG, NCAPH2, NCBP3, NCKAP5L, NCOA1, NCOA2, NCOA3, NCOA6, NCOA7, NCOR1, NCOR2, NDC1, NDC80, NDE1, NDUFAF2, NECTIN3, NEDD1, NEK3, NEK4, NEK9, NELFA, NELFB, NELFE, NEMF, NEMP1, NES, NET1, NEU3, NEXN, NF1, NFAT5, NFATC2, NFATC2IP, NFATC3, NFATC4, NFIB, NFIC, NFIL3, NFKB2, NFKBIE, NFX1, NHEJ1, NHERF1, NHERF2, NHS, NHSL3, NIBAN1, NIBAN2, NIFK, NIN, NIPAL3, NIPBL, NKAP, NKIRAS2, NKRF, NKTR, NMD3, NMNAT1, NOB1, NOC2L, NOC3L, NOL3, NOL8, NOL9, NOLC1, NONO, NOP14, NOP53, NOP56, NOP58, NOSIP, NOTCH2, NOTCH3, NPM1, NR3C1, NRBP1, NRP2, NSD2, NSFL1C, NSMCE4A, NSUN2, NT5C2, NUAK2, NUBP1, NUCKS1, NUCLEOLIN, NUDC, NUDT9, NUF2, NUFIP2, NUMA1, NUP107, NUP153, NUP205, NUP214, NUP35, NUP42, NUP50, NUP93, NUP98, NUSAP1, OBI1, OCIAD1, OCLN, ODF2, OGA, OGFOD1, OGFR, OPTN, ORC1, ORC2, ORC3, OSBP, OSBPL11, OSBPL1A, OSBPL3, OSBPL5, OSBPL6, OSBPL7, OSBPL9, OSTM1, OTOG, OTUD4, OTUD5, OTUD7B, OXA1L, OXSR1, P4HA1, PA2G4, PABIR1, PABIR2, PACS1, PAF1, PAK2, PALB2, PALLD, PALM, PALM2AKAP2, PALMD, PAM, PANK4, PAPOLA, PARD3, PARP1, PARP14, PARP4, PARVA, PASK, PATZ1, PBK, PBRM1, PCBP1, PCBP2, PCDH10, PCED1A, PCF11, PCIF1, PCM1, PCNP, PDAP1, PDCD11, PDCD4, PDCD6IP, PDCL, PDE1C, PDE3A, PDE3B, PDE4B, PDE4D, PDE4DIP, PDGFRA, PDGFRB, PDHA1, PDIA4, PDIA6, PDLIM1, PDLIM4, PDLIM5, PDLIM7, PDS5B, PDXDC1, PDZD8, PDZRN3, PEAK1, PELO, PER1, PEX16, PEX19, PEX5, PFDN4, PFKFB2, PFKFB3, PFKP, PFN1, PGAM1, PGBD1, PGM1, PHACTR2, PHACTR4, PHAX, PHC1, PHC2, PHC3, PHETA1, PHF14, PHF2, PHF20L1, PHF21A, PHF23, PHF3, PHLDA2, PHLDB1, PHLDB2, PHRF1, PI4KB, PIBF1, PICALM, PIEZO1, PIF1, PIGB, PIK3C2A, PIK3R2, PIKFYVE, PIMREG, PIP5K1A, PIP5K1C, PITPNC1, PITPNM1, PJA1, PKD2, PKM, PKMYT1, PKN1, PLA2G4A, PLCB3, PLCD1, PLCG1, PLD1, PLEC, PLEKHA1, PLEKHA3, PLEKHA4, PLEKHG2, PLEKHG3, PLEKHG4, PLEKHG5, PLEKHM1, PLEKHM2, PLEKHO1, PLEKHO2, PLIN2, PLIN3, PLK1, PLPP7, PML, PMS2, PNISR, PNKP, PNMA8A, PNN, PNPLA6, POC5, PODXL, POGZ, POLA2, POLD3, POLE, POLE4, POLI, POLL, POLR1D, POLR1E, POLR1G, POLR2A, POLR3G, POM121, POP1, POU2F1, PPA2, PPFIBP1, PPFIBP2, PPID, PPIG, PPIL1, PPIL4, PPIP5K2, PPL, PPM1G, PPME1, PPP1CB, PPP1R10, PPP1R11, PPP1R12A, PPP1R12B, PPP1R12C, PPP1R13L, PPP1R18, PPP1R35, PPP1R37, PPP1R3G, PPP1R7, PPP1R9B, PPP2R5D, PPP3CA, PPP3CB, PPP3CC, PPP4R1, PPP4R3B, PPP6R1, PPP6R3, PQBP1, PRAG1, PRC1, PRCC, PRDM10, PRDM8, PRDX1, PRDX3, PRKAA1, PRKAB1, PRKAG2, PRKAR1A, PRKAR1B, PRKAR2B, PRKCD, PRKCE, PRKDC, PRKG1, PRMT9, PROSER1, PRP4K, PRPF3, PRPF4, PRPF40A, PRPF8, PRR11, PRR12, PRRC2A, PRRC2B, PRRC2C, PRRG4, PRRT3, PRRX1, PSD3, PSIP1, PSMA5, PSMA6, PSMC5, PSMD1, PSMD4, PSME3, PSME3IP1, PSRC1, PTBP1, PTEN, PTGES3, PTK2, PTMA, PTPN11, PTPN12, PTPN14, PTPN2, PTPN23, PTPN3, PTPRB, PTPRF, PTPRJ, PUM1, PUM3, PUS7L, PWWP3A, PXDN, PXN, PYM1, QRICH1, QSER1, R3HDM1, RAB11A, RAB11FIP1, RAB11FIP2, RAB11FIP5, RAB13, RAB23, RAB3GAP2, RAB8A, RAB9A, RABEP2, RABGAP1, RABL6, RACGAP1, RAD18, RAD21, RAD23A, RAD50, RAD51AP1, RAD54B, RAD54L2, RAD9A, RADIL, RAI1, RAI14, RALB, RALGAPA1, RALGAPA2, RALY, RAN, RANBP2, RANBP3, RANBP9, RANGAP1, RAPGEF6, RAPH1, RASAL2, RASSF4, RASSF8, RB1, RBBP4, RBBP6, RBBP7, RBBP8, RBL1, RBL2, RBM10, RBM14, RBM15, RBM25, RBM27, RBM34, RBM39, RBM41, RBM5, RBMS3, RBMX, RBMX2, RBPMS, RBSN, RCN1, RCOR2, RCOR3, RECQL, RECQL5, RELB, RELT, REPS1, RERE, REST, RETREG2, REV1, REXO1, REXO4, RFC1, RFC2, RFC4, RFLNB, RFTN1, RFWD3, RFX5, RFX7, RGL2, RGS12, RGS19, RHBDF1, RHBDF2, RIC8A, RICTOR, RIF1, RIN1, RIN2, RING1, RIOK1, RIOK2, RIOK3, RIPK1, RIPK2, RMI1, RMP64, RNASEH2A, RNASEH2B, RNASEH2C, RNF139, RNF169, RNF181, RNF20, RNF213, RNF214, RNF25, RNFT2, RNMT, ROBO1, ROBO4, ROCK1, ROCK2, ROR1, RPA1, RPA2, RPAP1, RPAP3, RPL18, RPL18A, RPL27A, RPL29, RPL31, RPL34, RPL37, RPL4, RPP38, RPRD1B, RPRD2, RPS13, RPS14, RPS15, RPS19BP1, RPS2, RPS26, RPS27A, RPS28, RPS3, RPS6, RPS6KA1, RPS6KA3, RPS6KA6, RPS6KB1, RPS6KC1, RPTOR, RRAD, RRAGC, RRAS2, RRBP1, RRM2, RRN3, RRP12, RRP1B, RRP36, RRP7A, RSF1, RSL1D1, RTEL1, RTF1, RTF2, RTKN, RTN4, RTN4IP1, RTRAF, RUFY1, RUFY2, RUFY3, RUNX1, RUSC2, S100A16, S100A3, SAC3D1, SACK1D, SACK1G, SAFB2, SALL2, SAMD4A, SAMHD1, SAP130, SAP30L, SARNP, SARS1, SASH1, SATB1, SBF2, SBNO1, SCAF1, SCAF11, SCAMP2, SCAMP3, SCAPER, SCD, SCG2, SCRIB, SCYL2, SDAD1, SDC2, SDC3, SDE2, SEC14L1, SEC16A, SEC22B, SEC23IP, SEC61B, SEC61G, SEC62, SEC63, SECISBP2L, SELENOS, SELENOT, SEMA3F, SEMA4C, SENP1, SENP3, SENP6, SEPTIN11, SEPTIN9, SERBP1, SERF2, SERPINH1, SESN3, SET, SETD3, SETX, SF3B1, SF3B2, SF3B5, SFPQ, SFSWAP, SFT2D2, SGCB, SGMS1, SGO1, SGO2, SGTB, SH2B1, SH3BP1, SH3BP4, SH3D19, SH3GL1, SH3KBP1, SH3PXD2A, SH3RF1, SHARPIN, SHB, SHCBP1, SHKBP1, SHPRH, SHROOM1, SHROOM3, SHTN1, SIK2, SIK3, SIN3A, SIN3B, SIPA1, SIPA1L1, SIPA1L3, SIRPA, SIRT1, SIX5, SKA3, SKIC2, SLAIN2, SLC12A2, SLC16A1, SLC16A3, SLC16A7, SLC17A5, SLC19A1, SLC20A2, SLC25A46, SLC2A1, SLC2A10, SLC2A6, SLC33A1, SLC35E1, SLC38A1, SLC38A10, SLC38A2, SLC39A6, SLC39A7, SLC43A1, SLC44A2, SLC46A1, SLC4A1AP, SLC4A7, SLC4A8, SLC7A11, SLC9A1, SLC9B2, SLC9D1, SLCO4A1, SLF2, SLITRK5, SLK, SLMAP, SLU7, SLX4, SMARCA1, SMARCA2, SMARCA4, SMARCA5, SMARCAD1, SMARCC2, SMARCD2, SMARCE1, SMC1A, SMC3, SMC4, SMC5, SMCR8, SMG6, SMN1, SMNDC1, SMO, SMPD4, SMTN, SNAP23, SNAP29, SNIP1, SNRNP200, SNRNP70, SNRPA, SNRPD2, SNTB2, SNW1, SNX12, SNX16, SNX17, SNX19, SNX29, SNX9, SOAT1, SON, SORBS3, SORT1, SOS1, SOX13, SOX5, SP100, SP110, SPAG1, SPAG5, SPAG9, SPAST, SPATA12, SPATS2, SPATS2L, SPCS1, SPECC1, SPECC1L, SPEN, SPICE1, SPIN1, SPIN3, SPINDOC, SPIRE1, SPRED1, SPRY2, SPRY4, SPTAN1, SPTBN1, SQSTM1, SRA1, SRC, SRFBP1, SRGAP1, SRI, SRP19, SRP68, SRP72, SRPK2, SRRM1, SRRM2, SRRT, SRSF1, SRSF10, SRSF11, SRSF2, SRSF4, SRSF5, SRSF9, SRXN1, SSB, SSH1, SSH2, SSRP1, SSX2IP, STAG2, STARD13, STAT5B, STBD1, STEAP3, STIM1, STING1, STK10, STK17A, STK38, STK39, STK4, STMN1, STOM, STOML1, STRIP2, STRN, STRN4, STT3B, STUB1, STX4, STX5, STX6, STXBP5, STYX, SUB1, SUDS3, SUFU, SUGP1, SUGP2, SUN2, SUPT16H, SUPT20H, SUPT5H, SUPT6H, SURF2, SUZ12, SVIL, SYAP1, SYDE1, SYMPK, SYNC, SYNE1, SYNE3, SYNM, SYNPO, SYNPO2, SYNRG, SYTL2, SYTL4, SZRD1, SZT2, TAB3, TACC1, TACC3, TAF12, TAF15, TAF1D, TAF2, TAF4, TAF6, TAF9B, TAGLN, TAGLN2, TANC1, TANC2, TANK, TAOK1, TAOK2, TAOK3, TASOR, TBC1D10A, TBC1D10B, TBC1D2, TBC1D20, TBC1D23, TBC1D24, TBC1D4, TBC1D5, TBC1D9, TBCB, TBCC, TBL1XR1, TBX2, TBX5, TCEA1, TCEAL3, TCEAL8, TCF12, TCF20, TCF25, TCF3, TCOF1, TCP1, TDP1, TDRD7, TDRKH, TEAD3, TEPSIN, TERF2, TERF2IP, TEX2, TFAP4, TFCP2, TFDP2, TFE3, TFIP11, TFPT, TGFB1I1, TGFBI, TGIF1, TGOLN2, THADA, THAP12, THAP4, THEMIS2, THOC5, THRAP3, THSD1, THUMPD3, THYN1, TICRR, TIMELESS, TIMM44, TIMMDC1, TINF2, TIPRL, TJAP1, TJP1, TJP2, TKT, TLE3, TLN1, TLN2, TMA16, TMCC1, TMCC2, TMCO1, TMED8, TMEM11, TMEM119, TMEM131, TMEM131L, TMEM154, TMEM179B, TMEM200A, TMEM237, TMEM259, TMEM26, TMEM40, TMEM43, TMEM87B, TMEM94, TMEM9B, TMF1, TMPO, TMSB4X, TMUB1, TMX1, TNC, TNIP1, TNRC18, TNRC6A, TNRC6C, TNS1, TNS2, TNS3, TOE1, TOM1, TOM1L1, TOP1, TOP2A, TOP2B, TOPBP1, TOR1AIP1, TOR4A, TP53, TP53BP1, TP53I13, TPD52L2, TPI1, TPR, TPX2, TRA2A, TRABD, TRAFD1, TRAK1, TRAM1, TRAM2, TRAPPC8, TRIM16, TRIM22, TRIM24, TRIM25, TRIM28, TRIM33, TRIM37, TRIM47, TRIO, TRIOBP, TRIP10, TRIP11, TRIP12, TRIP4, TRIR, TRMT1, TRMT2A, TRPM7, TRPS1, TSC1, TSC2, TSC22D4, TSEN34, TSHZ1, TSLIG2, TSPYL5, TTBK2, TTC16, TTC28, TTC33, TTF1, TTF2, TTK, TUBB, TUBE1, TUT1, TUT4, TWF1, TXNRD3, U2AF1, U2SURP, UAP1, UBA1, UBA2, UBA5, UBAP1, UBAP2, UBAP2L, UBASH3B, UBE2F, UBE2M, UBE2O, UBE2S, UBE2T, UBE2V1, UBE3A, UBE3B, UBL4A, UBL7, UBN1, UBN2, UBR1, UBR5, UBR7, UBTF, UBXN1, UBXN4, UBXN7, UFD1, UFL1, UGDH, UHRF1, UIMC1, UMPS, UNC13B, UNG, UPF1, UPRT, USP1, USP10, USP13, USP14, USP15, USP19, USP24, USP28, USP33, USP34, USP35, USP36, USP4, USP40, USP42, USP47, USP54, USP6NL, USPL1, UTP14A, UTP18, UTP25, UTP6, UXS1, VAMP4, VAPA, VAPB, VASN, VASP, VAT1, VCL, VCP, VCPIP1, VEPH1, VGLL4, VIM, VIPAS39, VPS13D, VPS18, VPS35, VPS37A, VPS4B, VPS51, VRK3, WAC, WAPL, WASF1, WASHC1, WASHC2A, WASHC2C, WASL, WBP1, WBP4, WDCP, WDFY3, WDHD1, WDR20, WDR33, WDR43, WDR44, WDR47, WDR48, WDR59, WDR62, WDR74, WDR89, WFS1, WIPF1, WIPF2, WIZ, WNK1, WRN, WRNIP1, XKR5, XPC, XPO1, XPO6, XPR1, XRCC1, XRCC6, XRN1, XRN2, YBX1, YES1, YJU2B, YKT6, YLPM1, YTHDC1, YTHDC2, YTHDF1, YTHDF2, YTHDF3, YWHAQ, ZBED1, ZBED4, ZBTB21, ZBTB35, ZBTB40, ZBTB44, ZBTB48, ZC2HC1A, ZC3H11A, ZC3H12C, ZC3H13, ZC3H14, ZC3H15, ZC3H18, ZC3H4, ZC3H6, ZC3H8, ZC3HAV1, ZC3HC1, ZCCHC24, ZCCHC8, ZCCHC9, ZDHHC18, ZDHHC5, ZDHHC8, ZEB1, ZEB2, ZFAND1, ZFC3H1, ZFHX3, ZFP30, ZFP36L2, ZFP91, ZFR, ZFYVE16, ZGPAT, ZHX1, ZHX3, ZKSCAN1, ZMYM2, ZMYM3, ZMYM4, ZMYM5, ZMYND11, ZMYND8, ZNF106, ZNF148, ZNF185, ZNF200, ZNF217, ZNF24, ZNF280B, ZNF280C, ZNF280D, ZNF281, ZNF318, ZNF326, ZNF385A, ZNF385D, ZNF394, ZNF395, ZNF408, ZNF451, ZNF462, ZNF469, ZNF48, ZNF521, ZNF532, ZNF592, ZNF597, ZNF598, ZNF608, ZNF609, ZNF638, ZNF652, ZNF668, ZNF672, ZNF687, ZNF691, ZNF773, ZNF787, ZNF800, ZNF830, ZNF875, ZNHIT3, ZRANB2, ZSWIM8, ZYX
